Paper: PMC9886283 (part 100 of 238)
Gene lists read by software from the paper's tables and supplementary files (Rummagene). Names were converted to human gene symbols, whatever the organism studied; row order is not kept.

Column: Table1.XLSX-target_module_dn_symbol-Unnamed_56
Caption: Click here for additional data file
Genes (2361): A2M AACS AAK1 AAMDC AARS1 AASS ABCB7 ABCC6 ABCC9 ABCD3 ABCE1 ABCF1 ABHD10 ABHD11 ABHD8 ABITRAM ABT1 ACACA ACADM ACAP2 ACAT1 ACAT2 ACBD3 ACD ACKR4 ACOT8 ACSL1 ACSL4 ACTMAP ACTN3 ACVRL1 ACYP1 ADAM11 ADAM19 ADAMDEC1 ADAMTS6 ADAMTSL2 ADAMTSL3 ADAMTSL4 ADAP2 ADARB2 ADCY7 ADGRA2 ADGRB1 ADGRF5 ADGRL2 ADH5 ADI1 ADM ADO ADRB1 AFAP1 AFDN AFG3L2 AFTPH AGA AGBL2 AGFG1 AGFG2 AGO1 AGPAT5 AHCYL2 AHDC1 AIF1 AIMP2 AIP AK1 AK2 AKAP10 AKAP17A AKAP3 AKAP5 AKAP7 AKR1B1 AKR1B10 AKR7A2 AKR7A3 AKT1 ALAS1 ALDH7A1 ALDH9A1 ALDOA ALG5 ALKBH1 ALOX5AP ALPK1 AMFR AMOT AMPD1 ANAPC1 ANAPC5 ANGPT2 ANKHD1 ANKLE2 ANKRD17 ANKRD36 ANKRD49 ANP32B ANP32E ANPEP ANXA11 ANXA2 ANXA3 ANXA7 ANXA9 AP1B1 AP1S1 AP3M2 AP4E1 AP4S1 AP5Z1 APBA3 APBB1IP APEH APEX1 APH1A APOM APP APPBP2 AQP9 AQR ARAF ARF1 ARF5 ARFIP2 ARG2 ARHGAP1 ARHGAP12 ARHGAP19 ARHGAP25 ARHGAP35 ARHGDIG ARHGEF16 ARHGEF9 ARID5A ARIH1 ARL2 ARL4C ARL6IP1 ARL6IP4 ARMCX1 ARNT2 ARPC5L ARPP19 ARSA ARVCF ASB8 ASCC2 ASCC3 ASF1A ASF1B ASH2L ASIC2 ASMTL ASPN ASS1 ATF5 ATG13 ATG2B ATG3 ATG5 ATIC ATMIN ATP10A ATP11B ATP13A1 ATP1A2 ATP1B1 ATP1B2 ATP2B1 ATP5F1A ATP5F1D ATP5F1E ATP5IF1 ATP5MC2 ATP5MJ ATP6V0B ATP6V1D ATP6V1E1 ATP7A ATP8A1 ATP9A ATRNL1 ATXN2 ATXN7L3B AURKA AVPR1A B3GAT1 B4GALT3 B4GALT7 B4GAT1 B9D1 BACH2 BAD BAG3 BATF3 BAZ1B BAZ2A BBIP1 BBOX1 BBS9 BCAN BCAS2 BCCIP BCL11A BCL2L11 BCL3 BCL7B BCR BECN1 BET1L BFSP1 BHLHE41 BHMT2 BICD1 BIN1 BIN3 BIRC5 BLCAP BLM BLMH BLNK BLTP2 BLTP3B BLZF1 BMP2K BMP5 BNIP3 BNIP3L BOLA1 BOP1 BRCA2 BRD3 BRINP1 BRIX1 BRWD1 BTF3 BTG2 BTN2A1 BUB1 BUB1B BUB3 C11orf68 C12orf43 C14orf132 C1GALT1C1 C1QBP C1orf174 C1orf54 C2CD3 C2CD5 C3AR1 C4BPB C5orf15 CA10 CA12 CA14 CA4 CA5B CA6 CAB39 CACNA1C CACNA1G CACNA2D2 CACNG3 CACTIN CALCOCO1 CALCRL CALU CALY CAMK1 CAMK4 CAMSAP2 CAMTA2 CANT1 CAPNS1 CAPZA1 CAPZB CARD14 CARF CARM1 CASP8 CAST CAV1 CBFA2T2 CBS CBX3 CBX5 CBX6 CBX8 CCDC121 CCDC134 CCDC22 CCDC28A CCDC81 CCDC86 CCDC92 CCL16 CCNA2 CCNB1 CCNB1IP1 CCNB2 CCND3 CCNF CCNG1 CCNI CCPG1 CCR4 CCR5 CCS CCSER2 CCT2 CCT4 CCT5 CCT6A CCT7 CD1A CD226 CD2AP CD300C CD320 CD40 CD44 CD46 CD59 CD6 CD74 CD81 CD8A CDC123 CDC14A CDC20 CDC23 CDC25A CDC25B CDC42 CDC7 CDCA4 CDCA8 CDH15 CDH2 CDH20 CDIP1 CDK1 CDK19 CDK2AP2 CDK4 CDK6 CDK8 CDKAL1 CDKL3 CDKN3 CDT1 CEACAM1 CEACAM6 CEBPB CEMIP2 CEND1 CENPF CENPM CENPU CEP104 CEP15 CEP162 CEP170 CEP295 CEP350 CEP76 CEP85 CERS2 CERS4 CETN3 CFAP46 CGREF1 CGRRF1 CHAF1A CHCHD3 CHCHD7 CHD5 CHEK1 CHERP CHM CHMP4A CHMP7 CHORDC1 CHPF2 CHPT1 CHST11 CHST15 CHTOP CIAPIN1 CIB2 CIRBP CISD1 CKAP2 CKAP4 CKS1B CLCC1 CLCN5 CLCN6 CLDN18 CLDN8 CLDND1 CLEC11A CLEC1A CLEC2B CLEC5A CLIC3 CLIC4 CLK4 CLN3 CLP1 CLPB CLPP CLPTM1 CLSTN1 CLTA CLTB CLTC CMAS CMC2 CNGA1 CNKSR1 CNOT1 CNOT7 CNOT9 CNPY2 CNTN2 CNTNAP1 COA1 COA3 COASY COG4 COL14A1 COL18A1 COL4A1 COL4A5 COL5A2 COL5A3 COL7A1 COLQ COMMD4 COPB2 COPS7A COQ3 CORO1C COX15 COX17 COX4I1 COX6B1 COX6C COX7A2 COX8A COXFA4L2 CPA4 CPD CPE CPEB3 CPLANE1 CPNE3 CPSF4 CPSF6 CRABP1 CREBBP CREBL2 CREBZF CRELD2 CRHR1 CRIPT CRK CRMP1 CROCC CRTAP CRTC1 CRYZ CRYZL1 CS CSAD CSE1L CSF1 CSF3R CSGALNACT2 CSK CSNK1E CSNK2A2 CSPP1 CSRP1 CSRP2 CST3 CST6 CTNNBIP1 CTNNBL1 CTNND1 CTPS1 CTSD CTSK CTSS CUBN CUEDC2 CUX2 CWH43 CXCL12 CXCL9 CXCR4 CYC1 CYCS CYP27B1 CYP2R1 CYTH3 CYTH4 DACT1 DAD1 DAG1 DAGLA DAPP1 DARS2 DBF4 DCAF16 DCAF8 DCP2 DCTN1 DDX21 DDX24 DDX25 DDX39A DDX49 DDX54 DDX6 DECR1 DEGS1 DEK DENND1B DENR DEPDC5 DERA DGCR2 DHCR24 DHDDS DHFR DHRS7 DHX15 DHX29 DIAPH2 DIMT1 DIP2A DIPK1A DIRAS2 DIS3 DKC1 DKK3 DLD DLG2 DLK2 DMAC2 DNAAF2 DNAAF5 DNAH17 DNAH6 DNAJB1 DNAJB5 DNAJB6 DNAJC10 DNAJC16 DNAJC17 DNAJC7 DNAJC9 DNM1L DNMT3B DNTTIP2 DOCK3 DOCK5 DOK1 DPF3 DPH5 DPM3 DPP6 DPYSL2 DRAP1 DRC4 DRG1 DRICH1 DROSHA DSCC1 DSP DTL DUS1L DUS2 DUSP3 DUSP4 DUT DVL1 DYNLL1 DYRK4 DZANK1 E2F4 EBI3 EBNA1BP2 EBP ECHDC1 ECI2 EDEM1 EDN1 EDNRB EEF1A2 EEF1AKMT3 EEF1D EFCAB14 EFCC1 EFNA3 EFNB3 EGR1 EHBP1 EIF2S1 EIF2S2 EIF2S3 EIF3F EIF4B EIF4EBP1 EIF4ENIF1 EIF5 ELAC2 ELAVL2 ELAVL4 ELF2 ELK1 ELMO3 ELOC ELOVL6 EMC9 EMP3 ENC1 ENOPH1 ENOX2 ENPEP ENTPD6 ENTPD7 ENTR1 ENTREP1 ENTREP2 ENTREP3 EOGT EOLA2 EP400 EPHB1 EPHB3 EPHB6 EPRS1 ERBB2 ERF ERGIC2 ERI2 ERICH1 ERO1B ERP29 ESD ESRRA ESRRG ETFB ETS1 ETV7 EVL EXD2 EXOC7 EXOSC2 EXOSC8 EXOSC9 EXT1 EXTL1 EYA1 EZH2 F2R FABP5 FABP6 FABP7 FAH FAM216A FAM32A FANCA FANCI FAS FASTKD1 FAT4 FBRS FBXL15 FBXL18 FBXO21 FBXO22 FBXO28 FBXO40 FBXO7 FBXW11 FBXW4 FCGR2A FDFT1 FEZF2 FGF12 FGF13 FGF5 FGF9 FGFR2 FH FHL1 FHL2 FHOD3 FIBP FIG4 FIS1 FKBP10 FKBP1A FKBP1B FKBP3 FKRP FLNA FLOT2 FMO3 FMO4 FMR1 FNBP4 FOLR3 FOSL1 FOXC1 FOXC2 FOXI1 FOXM1 FOXO3 FPGT FRG1 FRK FRMD4B FSCN1 FST FTSJ3 FUCA1 FUS FUT3 FUT9 FXR2 FZD10 FZD5 G3BP1 G3BP2 GAA GABARAPL1 GABARAPL2 GABPB1 GAD1 GADD45GIP1 GAL3ST1 GALNT1 GALNT11 GALNT6 GAN GAPDH GATB GATD3 GBP1 GBX2 GCFC2 GCKR GCLC GDAP1 GDAP2 GDE1 GDF15 GEMIN2 GEMIN4 GEMIN6 GET1 GFER GFUS GGPS1 GGT1 GINS1 GINS2 GIPC1 GIPC2 GJA1 GJA5 GJB3 GJC2 GK3 GLB1 GLE1 GLRX GLT8D2 GMDS GMFB GMFG GNAI2 GNAS GNAZ GNG10 GNG11 GNG13 GNPDA1 GNS GOLGA5 GOLGB1 GOLT1B GPALPP1 GPATCH2 GPATCH2L GPBP1L1 GPC4 GPD1 GPD1L GPD2 GPI GPLD1 GPM6A GPNMB GPR137B GPR162 GPR3 GPR63 GPRASP1 GPRASP3 GPX1 GRAMD1C GRAP GRB7 GRIA1 GRIK1 GRIK5 GRINA GRSF1 GSE1 GSK3B GSPT1 GSS GSTZ1 GTF2A2 GTF2E2 GTF2H5 GTF3C1 GTPBP1 GTPBP3 GTPBP8 GTSE1 GYG1 H1-10 H2AC13 H2AC18 H2AC8 H2AX H2BC11 H2BC12 H2BC21 H2BC5 H2BC9 H3-3B HAAO HACD3 HADH HAPLN2 HARS1 HARS2 HAT1 HAX1 HCCS HDAC1 HDAC2 HDAC9 HDDC2 HERC3 HERC4 HES2 HGSNAT HIPK2 HIPK3 HK1 HK2 HLA-DPB1 HLA-DQA1 HLA-DQB2 HLA-E HLTF HMBS HMCES HMG20B HMGB1 HMGB2 HMGCL HMGCR HMGCS1 HMGN2 HMMR HMOX2 HNMT HNRNPAB HNRNPDL HNRNPF HNRNPU HNRNPUL1 HOXA3 HOXB2 HOXB3 HOXB7 HOXC13 HOXC6 HPRT1 HPS1 HPS6 HPSE HPSE2 HRK HS1BP3 HSD17B12 HSD17B4 HSF1 HSP90AA1 HSP90AB1 HSPA12A HSPA14 HSPA4 HSPA6 HSPA8 HSPB1 HSPBP1 HSPD1 HSPE1 HTATIP2 HTR1E HUS1 IARS1 IARS2 IBTK ICA1 ICAM4 ID1 IDH3A IDUA IER3 IER5 IFIT2 IFITM3 IFNAR1 IFRD2 IFT25 IFT38 IFT57 IGBP1 IGF1R IGF2BP2 IGFBP4 IGFBP7 IGSF1 IKBKE IL10 IL10RA IL12RB2 IL15 IL1RAPL1 IL21R IL23A IL32 IL6R IL7 ILF2 ILRUN IMP3 IMPA1 IMPACT IMPDH1 IMPDH2 INA INHBA INHBB INKA2 INPP1 INSIG2 INSR INTS1 IP6K1 IPO5 IPO7 IQGAP1 IQSEC3 IRAG2 IRAK1 IRF1 IRF3 IRX4 ISCU ISOC2 ITGA7 ITGB1 ITGB1BP1 ITGB3BP ITGB5 ITPK1 ITPKA ITPKB ITPKC ITPR3 IZUMO4 JADE1 JADE2 JARID2 JCAD JPT1 JTB JUN JUND KALRN KANK2 KANSL1L KARS1 KAT6A KAT7 KCNA5 KCNB1 KCNC1 KCNC4 KCNG1 KCNJ2 KCNK5 KCNMB1 KCNMB2 KCNMB3 KCNMB4 KCNN3 KCTD9 KDELR2 KDM4C KDM7A KDR KEAP1 KERA KHDRBS1 KHDRBS2 KHSRP KIAA0040 KIAA0513 KIF14 KIF20A KIF20B KIF22 KIF23 KIF2C KIF3C KIF4A KIFBP KIFC1 KIRREL1 KITLG KLF13 KLF7 KLF8 KLK1 KMT5B KNL1 KNTC1 KPNA2 KPNA3 KRAS KRT10 KRT19 KRT2 KRT31 KRT37 KRT7 KRT75 KRT8 KYAT3 LAIR1 LAMB1 LAMB2 LAMB4 LAMC1 LAMC3 LAMP2 LAPTM5 LARP4B LARS1 LATS1 LBH LBR LCAT LCMT2 LDB1 LGALS4 LGALS8 LGMN LHCGR LHX2 LILRB5 LIPA LMNB2 LONP1 LOXL2 LPGAT1 LRBA LRIG1 LRIG2 LRP1 LRP10 LRP2 LRRC14 LRRC17 LRRC32 LRRC59 LRRC8E LRRFIP1 LRRK1 LSM2 LSM3 LSM5 LSM8 LTB LTBP3 LY9 LY96 LYPLA1 MACROD1 MAGED1 MAGEH1 MAN1A2 MAN2A1 MAN2B1 MAP2K2 MAP2K5 MAP2K7 MAP3K11 MAP3K2 MAP4 MAP4K3 MAP4K4 MAPK1IP1L MAPK6 MAPK8IP1 MAPK8IP2 MAPKAP1 MAPKAPK2 MAPKBP1 MARCKSL1 MAST2 MAT2A MAT2B MATN1 MAU2 MAZ MBNL1 MBOAT2 MBTD1 MBTPS1 MCAT MCC MCCC2 MCM10 MCM3 MCM4 MCM5 MCM7 MCM9 MCRS1 MDH1 MDH2 ME1 ME2 MECOM MECP2 MED12 MED16 MED17 MED24 MED27 MED6 MED9 MELK MEN1 MEST METAP1 METTL17 METTL25B MFAP3 MFAP4 MFN2 MGAT1 MGAT3 MGLL MGST3 MICB MICU2 MID2 MIF MINK1 MIS18BP1 MKI67 MKNK1 MKNK2 MKRN2 MLEC MLF1 MLLT11 MLST8 MMACHC MMADHC MMP19 MMP2 MMP24 MMUT MOB1A MOB3B MOCS1 MOG MORC4 MORF4L2 MOSPD3 MOXD1 MPC1 MPC2 MPG MPHOSPH9 MPST MPZL1 MRFAP1L1 MROH7 MRPL12 MRPL17 MRPL19 MRPL20 MRPL23 MRPL24 MRPL3 MRPL35 MRPL42 MRPS16 MRPS2 MRPS22 MRPS27 MRPS30 MRPS33 MRPS34 MRPS35 MRPS7 MRTO4 MSRB1 MTA1 MTERF3 MTHFD1 MTHFD2 MTMR9 MTR MTSS2 MTX2 MUL1 MX1 MXD1 MYBBP1A MYBL2 MYC MYCBP MYD88 MYDGF MYF5 MYH14 MYL5 MYLK3 MYNN MYO1D MYOM1 MYRF MZF1 MZT2A N4BP2L1 N4BP3 NAAA NACAD NAGLU NAIP NAP1L1 NASP NAT10 NAT9 NAV2 NCAPD2 NCAPD3 NCAPG NCAPH NCBP1 NCDN NCF4 NCK2 NCOA3 NCOR2 NDC80 NDST1 NDUFA5 NDUFA8 NDUFAB1 NDUFAF1 NDUFAF3 NDUFB1 NDUFB11 NDUFS2 NDUFS3 NDUFS6 NDUFS8 NEFH NELFB NELFE NELL2 NENF NEU1 NFKBIA NFKBIB NFKBIL1 NFYA NFYB NGRN NHERF1 NHLH1 NHP2 NINL NIPA2 NISCH NKG7 NME3 NME4 NME6 NMI NMNAT2 NMT1 NMU NNAT NNMT NNT NOD1 NOL6 NOL8 NOP16 NOP56 NOSIP NOTCH4 NPC2 NPDC1 NPEPPS NPIPB3 NPLOC4 NPM3 NPRL3 NPTX2 NPY NR1D2 NR2C1 NR2F6 NR6A1 NRAS NRIP1 NRXN1 NRXN2 NSD2 NSD3 NT5DC2 NT5DC3 NUCKS1 NUCLEOLIN NUDCD3 NUDT2 NUP107 NUP133 NUP188 NUP210 NUP37 NUP62 NUP85 NUP88 NUP93 NUSAP1 NVL NXPH3 NXT1 OAT OCRL ODF2 OFD1 OGG1 OLFML2B OLR1 OPTN OR10H3 OR12D2 OR12D3 ORC1 OSBPL10 OSBPL9 OSGIN1 OSTF1 OTUD4 OVOL2 OXA1L OXSM OXSR1 OXTR P2RY13 P3H4 P4HA2 PA2G4 PACC1 PAF1 PAFAH1B1 PAFAH1B3 PAFAH2 PAICS PAK2 PAK3 PAK4 PALB2 PAM16 PAPOLA PAPSS2 PAQR3 PAQR4 PARP1 PARP16 PARP2 PARP3 PARP4 PARP6 PASK PAX8 PAXIP1 PBK PBX1 PC PCBD1 PCCA PCDH9 PCGF2 PCK1 PCM1 PCNA PCNX2 PCSK6 PCYOX1L PCYT1B PCYT2 PDCD11 PDCD6IP PDE1A PDE1B PDE4A PDE6B PDE9A PDGFB PDGFRB PDGFRL PDHX PDIA2 PDIA5 PDK2 PDLIM2 PDS5A PDZD7 PDZD8 PEBP1 PEF1 PEG10 PEMT PER1 PERP PES1 PEX14 PFDN2 PFKFB4 PFKL PFKM PFN1 PGAM1 PGM1 PGRMC1 PHB1 PHF11 PHGDH PHKB PI4K2A PI4KB PIAS1 PIBF1 PICK1 PIDD1 PIGC PIGF PIGK PIGQ PIGT PIK3C2B PIK3CA PIK3R4 PIK3R5 PIN1 PIP4K2A PIP5K1A PIP5K1B PITPNB PITPNC1 PITX1 PKMYT1 PLA2G15 PLA2G4A PLA2G5 PLA2G6 PLA2G7 PLAAT3 PLAGL1 PLCB2 PLCB3 PLCE1 PLCG1 PLCH2 PLEK PLEKHA1 PLEKHA6 PLEKHG6 PLEKHM1 PLEKHO1 PLK1 PLPBP PLPP3 PLVAP PMF1 PMP22 PNMA1 PNOC PNP POFUT1 POFUT2 POGK POGLUT1 POLDIP2 POLDIP3 POLE2 POLG2 POLR1E POLR2B POLR2D POLR2E POLR2G POLR2I POLR2L POLR3C POLR3D POLR3F POM121 PON2 POP4 POP5 POP7 POR POU2F1 POU2F2 PPAT PPIA PPIB PPIC PPIE PPIH PPM1H PPOX PPP1CA PPP1CC PPP1R13L PPP1R37 PPP1R3A PPP1R8 PPP2R1A PPP2R2A PPP2R3C PPP4R1 PPP5C PRAMEF10 PRCP PRDM13 PRDM5 PRDX1 PRDX2 PRDX3 PRDX4 PRICKLE3 PRIM1 PRIM2 PRKAB2 PRKACA PRKACB PRKAR1B PRKCA PRKCSH PRKDC PRKG1 PRKN PRMT1 PRMT5 PROM1 PROSER1 PRPF19 PRPF4 PRR14 PRR3 PRR5 PRR7 PRRC2B PRSS21 PRUNE1 PRUNE2 PSAT1 PSIP1 PSMA4 PSMA7 PSMB1 PSMB2 PSMB5 PSMB8 PSMC4 PSMD12 PSMD13 PSMD4 PSMD5 PSMD9 PSME1 PSME3 PSME4 PSMG1 PSMG2 PTBP1 PTGER3 PTGIS PTMA PTN PTP4A1 PTPN1 PTPN22 PTPRF PTPRH PTPRK PTPRN PTTG1 PUF60 PWP1 PXMP2 PYCR1 PYGL QPCT QTMAN R3HDM1 RAB11B RAB11FIP5 RAB13 RAB17 RAB1A RAB22A RAB3GAP1 RAB5B RAB6B RAB9A RABAC1 RABEP2 RABGAP1 RACK1 RAD51AP1 RAD51C RAE1 RALA RALGAPA1 RALY RAMP1 RAN RANBP1 RANBP17 RANBP6 RAP1GAP RAP1GDS1 RAPGEF2 RAPGEF3 RAPGEF4 RAPGEF5 RAPSN RARG RASA1 RASL12 RBBP4 RBFOX2 RBM10 RBM14 RBM15B RBM22 RBM23 RBM25 RBM28 RBM42 RBM6 RBM8A RBMS1 RBX1 RCBTB2 RCL1 RDH11 REC8 RELA RELN REST RETREG2 RFC2 RFC3 RFNG RFTN1 RFX2 RFX3 RGCC RGN RGS1 RGS2 RHBDF2 RHBDL1 RHOA RHOB RHOBTB2 RHOC RHOG RIF1 RIMBP2 RIPK1 RLIG1 RMI1 RNASEH2A RNASET2 RNF10 RNF122 RNF125 RNF208 RNF39 RNMT RNPEPL1 ROBO3 ROCK1 ROM1 ROR1 RPA1 RPA3 RPAP3 RPGR RPGRIP1L RPIA RPL12 RPL13 RPL15 RPL23A RPL26 RPL27 RPL27A RPL30 RPL32 RPL35A RPL36 RPL36AL RPL37 RPL37A RPL38 RPL41 RPN1 RPP38 RPP40 RPS12 RPS13 RPS14 RPS15A RPS16 RPS19 RPS20 RPS23 RPS24 RPS27 RPS27A RPS27L RPS3 RPS4Y1 RPS6 RPS6KA1 RPS6KA6 RPSA RRAGA RRBP1 RRP1B RRP7A RRS1 RSAD1 RTCA RTCB RTN2 RUNDC3A RUNX1T1 RUNX3 RUSC2 RUVBL2 RYR2 S100A10 S100A11 S100A13 S100A6 S100A8 S100PBP SAC3D1 SACK1E SACM1L SAMD4B SAMHD1 SARAF SART1 SBNO1 SCAF8 SCAND1 SCARB1 SCCPDH SCGB1D2 SCGN SCN1A SCN4A SCRG1 SCYL2 SDC3 SDCBP SDHA SDHB SEC16A SEC22A SEC23A SEC24A SEC24C SEC61B SECISBP2L SEH1L SEL1L SEMA5A SEPHS1 SERBP1 SERF2 SERINC1 SERINC3 SERP1 SERPINA1 SERPINB13 SERPINB6 SETD1B SETD6 SETMAR SF3A1 SF3B2 SF3B5 SFPQ SGCA SGCE SGCG SGMS1 SGTA SH2B1 SH2D3A SH3BGRL SH3BP2 SH3GLB1 SH3PXD2A SHARPIN SHB SIGLEC9 SIGMAR1 SIL1 SIPA1 SIPA1L3 SIRPA SKI SKIC3 SKIC8 SKP1 SLA SLAMF8 SLC12A7 SLC14A2 SLC15A1 SLC15A3 SLC19A2 SLC1A5 SLC22A5 SLC25A13 SLC25A15 SLC25A17 SLC25A22 SLC25A4 SLC25A46 SLC25A6 SLC27A6 SLC28A3 SLC2A11 SLC30A5 SLC35B1 SLC35F2 SLC37A4 SLC38A10 SLC48A1 SLC4A7 SLC52A1 SLC6A12 SLC6A8 SLC7A4 SLC7A8 SLC8A1 SLC9A6 SLC9A7 SLC9A8 SLCO1C1 SLCO2A1 SLIRP SLK SMAD1 SMAD2 SMARCA2 SMARCA4 SMARCA5 SMARCC1 SMARCD2 SMC1A SMC4 SMG1 SMS SNAPC2 SNRPA1 SNRPB2 SNRPD1 SNRPE SNRPF SNRPN SNUPN SNX1 SNX17 SNX24 SNX4 SNX6 SNX7 SOCS2 SORBS3 SORL1 SOS2 SOWAHC SOX13 SOX2 SOX21 SOX3 SP100 SP110 SPAG9 SPARCL1 SPATS2L SPC25 SPCS1 SPDEF SPDL1 SPEG SPG21 SPHK1 SPOCK3 SPRR1A SPSB1 SPTBN1 SPTBN5 SQSTM1 SREBF1 SRM SRP54 SRPK3 SRPRA SRPX SRSF3 SRSF5 SRSF7 SS18 SSBP3 SSR1 SSR2 SSRP1 ST13 ST14 ST8SIA4 STARD7 STAU1 STEEP1 STK25 STMN1 STMN4 STS STUB1 STUM STX12 STXBP5L SUCLG2 SUMO1 SUMO3 SUN2 SUPT16H SUPT4H1 SUPT6H SUPT7L SUPV3L1 SURF2 SUSD6 SUV39H1 SUV39H2 SUZ12 SYN1 SYPL1 SYT5 TACC3 TAF10 TAF13 TAF1C TAL1 TALDO1 TAOK2 TAOK3 TARBP2 TARS1 TASL TATDN2 TBC1D16 TBC1D5 TBC1D8B TBCB TBCC TBCD TBCE TBL3 TBP TBX5 TCAF1 TCF12 TCF15 TCF7L2 TCIRG1 TCN1 TCN2 TCOF1 TCP1 TDG TDRKH TEAD4 TENT4A TEP1 TERF2IP TES TFB2M TFDP1 TFG TFIP11 TFPI TGFB1I1 TGFB2 TGFB3 THAP11 THAP7 THBS1 THBS4 THOC1 TIA1 TIMELESS TIMM44 TIMM8B TIMM9 TIMP1 TIMP2 TIMP4 TIPRL TK1 TKFC TLE1 TLN2 TLR3 TM2D3 TM6SF1 TM9SF2 TM9SF3 TMBIM6 TMCO1 TMED10 TMED2 TMED3 TMED5 TMEM109 TMEM121 TMEM144 TMEM151B TMEM177 TMEM184B TMEM222 TMEM242 TMEM258 TMEM35A TMEM43 TMEM50A TMEM74B TMEM97 TMPO TMSB10 TMUB2 TMX1 TMX2 TNFRSF10B TNFRSF12A TNFRSF17 TNFRSF21 TNFSF15 TNIP2 TNNT1 TNNT3 TNPO1 TNS1 TOB1 TOLLIP TOMM70 TOP2A TP53 TP73 TPI1 TPM1 TPM4 TPP1 TPPP TPPP3 TPX2 TRA2B TRAF3IP3 TRAK2 TRAM2 TRANK1 TRAP1 TRAPPC3 TRAPPC8 TRAPPC9 TRIB1 TRIB3 TRIM14 TRIM2 TRIM22 TRIM28 TRIM32 TRIM37 TRIM46 TRIM62 TRIP11 TRIP13 TSC1 TSC22D3 TSEN2 TSEN34 TSKS TSKU TSLIG2 TSLIG3A TSPAN13 TSPAN3 TSPAN4 TSPAN9 TSPYL1 TTC13 TTC4 TTI1 TTK TTLL3 TUBA4A TUBB TUBB3 TUBB4A TUBB6 TUBG1 TUBGCP4 TUFM TUSC3 TUT7 TVP23B TWF1 TWF2 TXNL4A TXNRD1 TYK2 TYMS TYROBP TZMP1 U2AF2 UAP1 UBA2 UBA52 UBE2A UBE2C UBE2D1 UBE2I UBE2J1 UBE2K UBE2S UBE2V2 UBE2Z UBE3C UBIAD1 UBP1 UBR7 UEVLD UGGT1 UGGT2 ULK2 UMPS UNC13B UNC45A UNC5B UPF3B UPP1 UQCR10 UQCR11 UQCRB UQCRC1 UQCRFS1 UQCRH UQCRQ URB1 USB1 USP14 USP18 USP22 USP24 USP34 USP48 USP49 USP8 UTP3 UTRN UVRAG UXT VAMP7 VANGL1 VARS1 VAT1 VBP1 VCL VCPIP1 VCPKMT VDAC1 VDAC2 VEGFA VGLL4 VIL1 VIPR2 VNN1 VPS26A VPS28 VPS72 VPS8 VRK1 VWA5A VWF WAC WARS2 WAS WASF1 WASF3 WASHC4 WASHC5 WASL WBP11 WBP2 WDR1 WDR11 WDR12 WDR18 WDR3 WDR41 WDR43 WDR74 WDR76 WHR1 WHRN WIPF2 WNT6 WNT7A WSCD1 WTAP XBP1 XPNPEP2 XPO1 XPO6 XPOT XRCC5 YARS1 YEATS2 YLPM1 YME1L1 YRDC YTHDC2 YTHDF2 ZBED2 ZBTB14 ZBTB16 ZBTB38 ZBTB48 ZBTB7A ZC3H11A ZC3H12A ZC3H13 ZC3H7A ZC3H7B ZCWPW1 ZDHHC13 ZDHHC6 ZEB2 ZFAND6 ZFHX2 ZFP2 ZFP36 ZFP64 ZKSCAN8 ZMAT5 ZMIZ2 ZMPSTE24 ZMYM2 ZMYM4 ZNF10 ZNF117 ZNF132 ZNF133 ZNF136 ZNF140 ZNF154 ZNF211 ZNF222 ZNF224 ZNF234 ZNF254 ZNF268 ZNF334 ZNF34 ZNF394 ZNF395 ZNF408 ZNF423 ZNF44 ZNF440 ZNF446 ZNF451 ZNF484 ZNF500 ZNF550 ZNF557 ZNF562 ZNF593 ZNF654 ZNF669 ZNF671 ZNF711 ZNF74 ZNF750 ZNF75D ZNF768 ZNF804A ZNHIT2 ZNHIT6 ZPR1 ZSCAN9 ZSWIM8
